Paper: PMC8113963
Gene lists read by software from the paper's tables and supplementary files (Rummagene). Names were converted to human gene symbols, whatever the organism studied; row order is not kept.

Column: fimmu-12-679242.nxml--Unnamed_1
Caption: and LGP2 (4, 22) as well as several downstream molecules ( Figure 1A and **Table 1**)  Pimephales promelas RIG-I pathway components and orthologsSymbol(Synonym)DDX58 (RIG-I)RIG-I NterIFIH1 (MDA5)MAVS (IPS1, CARDIF, VISA)TBK1IRF3IRF7IFN1 promoterIFN1DHX58 (LGP2)DDX6RNF135 (RIPLET)TRIM25OTUB1PPP1CA (PP1A)PRKRA (PACT)DDX23DHX9DHX15YOD1 (OTUD2)PLK1OTUD1DDX3TNFAIP3 (A20)EFTUD2PPM1APPM1BDDX19OPTNRPZ5USP22
Genes (18): DDX19B, DDX23, DDX3X, DDX6, DHX15, DHX9, EFTUD2, IRF3, IRF7, OPTN, OTUB1, OTUD1, PLK1, PPM1A, PPM1B, TBK1, TRIM25, USP22

Column: fimmu-12-679242.nxml--Unnamed_2
Genes (7): IFNA1, IRF3, IRF7, MAVS, RIGI, TBK1, TRAF3
